Paper: PMC8341034
Source: Rummagene, which extracts columns of genes from supplementary tables. Genes are given as human symbols even where the study used another organism, and not in the table's order.

Column: v1.xml-Table_2--Primer_Probe_Gene_Symbol
Genes (15): ACTB APBB2 APOBEC3A CCR1 CD4 CNTNAP2 CPT1A DNMT3A FPR3 GAD1 IMPA2 MBD4 TET1 TET2 TET3
